Paper: PMC10066781
Gene lists read by software from the paper's tables and supplementary files (Rummagene). Names were converted to human gene symbols, whatever the organism studied; row order is not kept.

Column: nat.2022.0054.nxml--Target
Genes (6): TLR9 HAO1 TTR SMN2 ALAS1 PCSK9
